Paper: PMC12355277
Source: Rummagene, which extracts columns of genes from supplementary tables. Genes are given as human symbols even where the study used another organism, and not in the table's order.

Column: ao5c03699.nxml-1-sample_no
Genes (7): SP1, SP2, SP3, SP4, SP5, SP6, SP7
